Paper: PMC7538898
Gene lists read by software from the paper's tables and supplementary files (Rummagene). Names were converted to human gene symbols, whatever the organism studied; row order is not kept.

Column: 41523_2020_Article_191.nxml--Gene_Symbol
Caption: As shown in Table **4**  List of lipid metabolism-related genes upregulated in the microdissected susceptible breast epitheliumLipolysisPLIN1LIPEPLIN4LPLTransport/uptakeAQP7RBP4CD36FABP4APOBSynthesisAKR1C1ACSM1GPD1SDSPCCAAKR1C3ELOVL7DHRS12ELOVL5ACSS3ACACBPPARGFASNSCDLipid metabolism regulationADIPOQLEP
Genes (30): ADIPOQ, AKR1C1, ALDH1L1, AQP7, ASPNAT, BRIP1, CD36, DDIT4, ETV2, FABP4, FAH, FKBP5, HK2, IDH2, LIPE, MAPK10, NTS, PLIN1, RBP4, RIMS2, RTN1, SIM1, SLC6A13, SLC7A10, SORCS1, SPTB, TCAP, TNNC2, TNNT1, XIRP2

Column: 41523_2020_Article_191.nxml--Gene_Symbol_1
Genes (28): APOBEC3G, ASGR1, BLNK, CAMK2B, CD38, CES4A, CPA4, CXCR6, DERL3, DPYSL4, EMX2, FCHO1, FN3KRP, GAS2, GPR15, LILRA1, LRGUK, MMP27, NLRP11, PIM2, SAA4, TMEM229B, TNFRSF18, TSPAN11, UCP3, WNT10A, ZDHHC11, ZFP57

Column: 41523_2020_Article_191.nxml--Gene_symbol
Genes (25): ACACB, ACSM1, ACSS3, ADIPOQ, AKR1C1, AKR1C3, APOB, AQP7, CD36, DHRS12, ELOVL5, ELOVL7, FABP4, FASN, GPD1, LEP, LIPE, LPL, PCCA, PLIN1, PLIN4, PPARG, RBP4, SCD, SDS
